Paper: PMC4609509
Gene lists read by software from the paper's tables and supplementary files (Rummagene). Names were converted to human gene symbols, whatever the organism studied; row order is not kept.

Column: BMRI2015-186904.nxml--Target_genes_associated_pathways
Genes (14): TMEM184B, CDC73, ICAM2, RECK, PDCD4, MAMDC2, IGF1R, GIT1, FOSL1, FGF3, SETD2, ITGB1, WWOX, MMP2
